Source: Rummagene, which extracts columns of genes from supplementary tables. Genes are given as human symbols even where the study used another organism, and not in the table's order.

Genes (5): RNF139, CD274, AMFR, MARCHF6, FBXW7
Column: 11010_2024_5106_MOESM1_ESM.docx-0-Gene

Paper: PMC11842428
